Paper: PMC3118263
Gene lists read by software from the paper's tables and supplementary files (Rummagene). Names were converted to human gene symbols, whatever the organism studied; row order is not kept.

Column: v1.xml-Table_2-Gene
Genes (16): ANAPC4, ATR, CCNB1, CCNC, CCND2, CCNG1, CDC16, CDK4, CDK6, CDKN2B, GTSE1, HERC5, MAD2L2, MCM3, RBBP8, SUMO1
